Gene lists read by software from the paper's tables and supplementary files (Rummagene). Names were converted to human gene symbols, whatever the organism studied; row order is not kept.

Genes (73): APOC1, APOC2, APOC4, APOE, BCAM, BCL3, BLOC1S3, CBLC, CCDC61, CEACAM16, CEACAM19, CEACAM20, CKM, CLASRP, CLPTM1, DMPK, DMWD, EML2, ERCC1, ERCC2, EXOC3L2, FBXO46, FOSB, FOXA3, GEMIN7, GIPR, GPR4, IGSF23, IRF2BP1, KLC3, MARK4, MEIOSIN, MYPOP, NANOS2, NECTIN2, NKPD1, NOVA2, OPA3, POLR1G, PPM1N, PPP1R13L, PPP1R37, PVR, QPCTL, RELB, RSPH6A, RTN2, SIX5, SNRPD2, SYMPK, TOMM40, TRAPPC6A, VASP, ZNF112, ZNF155, ZNF180, ZNF221, ZNF222, ZNF223, ZNF224, ZNF225, ZNF226, ZNF227, ZNF229, ZNF230, ZNF233, ZNF234, ZNF235, ZNF284, ZNF285, ZNF296, ZNF404, ZNF45
Column: ALZ-21-e70779-s002.docx-0-Gene_Symbol

Paper: PMC12519521
